Paper: PMC12101068
Gene lists read by software from the paper's tables and supplementary files (Rummagene). Names were converted to human gene symbols, whatever the organism studied; row order is not kept.

Column: JCMM-29-e70620-s001.pdf-7-Unnamed_0; JCMM-29-e70620-s001.pdf-8-Unnamed_0
Genes (9): MS4A1, CD19, ANPEP, SPN, CD27, FCER2, CD5, CD22, CD38
